Paper: PMC7321404
Gene lists read by software from the paper's tables and supplementary files (Rummagene). Names were converted to human gene symbols, whatever the organism studied; row order is not kept.

Column: molecules-25-02572.nxml--Fr
Caption: µg/mL, and it was followed by the n-buthanol fraction (APB) (IC50 of 29.8 µg/mL) (**Table 1**)  α-Glucosidase inhibitory activities of the extracts and the fractions from Agrimonia pilosa LF1F2F3F4F5F6F7F8F9-
Genes (7): ATP5PF F2 F3 F5 F7 F8 F9
